Source: Rummagene, which extracts columns of genes from supplementary tables. Genes are given as human symbols even where the study used another organism, and not in the table's order.

Genes (39): ARID5B, CCNG2, CDC25C, CXCL8, CXXC5, DAPK1, DUSP5, EGR1, EIF5A2, EPHA2, ERBB3, FOSL1, FZD2, HNF1B, HOXA13, HOXB6, HOXB8, HOXC6, IER3, KCNE3, KLHDC2, KLHL24, LFNG, LGR4, LGR5, MAFF, MYB, NCOA2, NUPR1, PHLDA2, PRR15L, RHOU, RNF144B, RXRA, SFN, SMIM14, SNTB1, TNS3, YRDC
Column: cas0106-0909-sd4.xls-Sup_Table_3_txt-Unnamed_4
Caption: We further extracted signature genes whose expression was commonly modified by oncogenic kinase inhibitors (**Table S3**)

Genes (43): AKR1C1, AKR1C3, ALDH1A1, ANK3, AXIN2, BCL6, BTG1, CEBPA, CXXC5, DAPK1, EHF, ELF3, FAM111B, FGFBP1, FGFR2, FOSL2, FZD2, HMOX1, HOXC6, HPGD, INSIG1, KCNE3, LFNG, MLXIP, MPC2, NDRG1, NTN4, PALLD, PELI1, PIK3R1, PKIB, PLPP1, PPFIBP2, PRR15L, RHOU, SPINK1, TMCC3, TMEM238L, TNS3, TRIM24, TSPAN12, ZFP36L2, ZNF395
Column: cas0106-0909-sd5.xls-Supl_Table_S4A_txt-Unnamed_4
Caption: that showed significantly selective expression in cells treated with RAF/MEK/ERK and PI3K/AKT/mTOR pathway inhibitors (**Table S4**)

Genes (37): CAPRIN2, CEMIP, CXCL8, DUSP4, DUSP5, DUSP6, EGR1, EPHA2, ERRFI1, ETV5, FHL2, FOSL1, HK2, HS3ST1, IER3, INPP1, IRAK2, ITGA2, JAG1, KLF6, MAFF, MYC, MYEOV, PHLDA1, PLAUR, PRAG1, SHB, SMOX, SPRED1, SPRED2, STAMBPL1, TNFRSF10A, TNFRSF21, TNS4, TRIB1, YAP1, YRDC
Column: cas0106-0909-sd5.xls-Supl_Table_S4A_txt-Unnamed_10
Caption: that showed significantly selective expression in cells treated with RAF/MEK/ERK and PI3K/AKT/mTOR pathway inhibitors (**Table S4**)

Genes (73): ADGRF1, AKAP19, APOBEC3B, AQP3, ARFGAP3, ARL14, BCL6, BICDL1, BNIP3L, CAV1, CCDC28A, CCNG2, CLU, CREB3L1, CYP2S1, CYP3A5, DAPK1, DHRS3, DUSP4, DUSP6, EDN1, ENC1, ERBB3, ETV1, FBXO32, GNAI1, GNE, GRB7, GULP1, HBP1, HECA, HNMT, HOXB6, HOXB8, HSD17B2, ID2, IL22RA1, IRS2, KLF6, KLHL24, LCOR, LFNG, LGR5, LIPH, LMO7, MAFF, MUC20, MYADM, NBR1, NDRG1, NFKBIZ, NHS, OPTN, PBXIP1, PDLIM5, PLK2, PMM1, PNPLA8, POLD4, SLC1A1, SLITRK6, SPSB3, STAT2, SYTL2, TM4SF1, TRIM4, TRIQK, UBALD2, WDR45, YPEL2, YPEL3, YPEL5, ZNF33B
Column: cas0106-0909-sd5.xls-Supl_Table_S4B-Unnamed_4
Caption: that showed significantly selective expression in cells treated with RAF/MEK/ERK and PI3K/AKT/mTOR pathway inhibitors (**Table S4**)

Genes (7): CTH, CXCL8, DDIT4, EREG, HMOX1, PSAT1, VEGFA
Column: cas0106-0909-sd5.xls-Supl_Table_S4B-Unnamed_10
Caption: that showed significantly selective expression in cells treated with RAF/MEK/ERK and PI3K/AKT/mTOR pathway inhibitors (**Table S4**)

Paper: PMC4520644
